Paper: PMC12094916
Gene lists read by software from the paper's tables and supplementary files (Rummagene). Names were converted to human gene symbols, whatever the organism studied; row order is not kept.

Column: SupplementaryFile1.pdf-24-Factor_1
Genes (18): PXK, ITGAX, CSK, PHRF1, SMG7, WDFY4, ITGAM, FAM219B, DEAF1, ST8SIA4, CDHR5, DRD4, GRB2, MPI, BANK1, CYP1A2, PDHB, ARL17B
